Paper: PMC9894220 (part 4 of 8)
Gene lists read by software from the paper's tables and supplementary files (Rummagene). Names were converted to human gene symbols, whatever the organism studied; row order is not kept.

Column: pnas.2208900119.sd01.xlsx-1-SKMEL28_100mM_1uM_Binimetinib
Caption: Dataset S01 (XLSX)  Click here for additional data file
Genes (2103): LSS, HSPB1, CDC5L, EIF3D, ASAH1, TRAF7, POLR2L, HSP90AB1, CD99, VPS11, NAGK, SLC25A3, UBQLN2, FDPS, EP300, ABHD2, TACC3, RPL7L1, MELTF, PLEKHA2, A2M, IRF2BP1, NT5DC1, LYST, SPTLC2, LAMC1, SNX9, NAA11, DTX3L, SRSF8, POFUT1, FBXW8, POLR1D, VAPB, SNX19, TRAPPC8, COQ9, HYCC1, MYO1D, FRMD4A, LRCH3, PTBP1, PSME3, DNAH11, TULP3, AKT2, RPL21, STMP1, SSU72, PTAR1, TWF2, CLASP2, SIAH1, PRPSAP2, SAMD9L, NOP58, CUL4B, NCOA3, STIL, CDK12, LBR, DYNC1H1, RBMS1, POLB, SETX, FAM76A, NCKAP1L, PEX26, ACSS1, H4C1, MAGT1, ARHGAP11A, LIG1, PTOV1, CPSF1, MGAT1, MITF, SNU13, ITGB5, APOB, SRC, EXOSC10, TTLL12, MAP3K2, SEC14L1, NBDY, FKBP7, EMC10, ATP2B4, CCT5, IPO4, AFDN, CRY2, PIK3R3, KTI12, WFS1, GPX4, PAX9, EIF2AK2, JMJD6, DCBLD2, TMEM98, FBL, DIP2C, ZBTB25, UFD1, POMP, CUL2, AMFR, CDC27, DENND5B, PSMD2, ST7, HMGCS1, TIMMDC1, NT5C3A, PSMB7, H1-3, ULK1, AFF4, ZNF483, LGALS3, ELOB, DENND1A, MPDZ, ABCC5, GOLGB1, NUP88, RPL5, PRRC1, GNB3, TTC19, KIF11, RFC4, CAVIN1, NDUFB7, MAFG, MUS81, RPS21, NOP56, TEP1, XPNPEP3, MSH2, DDX46, DHX58, ATP6V0D2, STAU2, TNPO3, DYNC1LI2, RREB1, PPM1F, NRDC, BORCS5, AP2A1, RTN4, CAPN7, CDKN2AIP, PCDH8, LPXN, SDC3, DNAAF10, POLR1A, PFKFB2, PHLDA3, ROPN1B, HECTD1, NDUFS1, SRSF5, POLR2B, QKI, RPS18, CDK2, ALMS1, MVB12A, ABL1, MAML1, KCNMA1, CREB3, IRS2, RBBP5, RNF187, SMTN, NUCLEOLIN, RPS29, SEL1L, PAXBP1, PDS5B, ZNF700, TNFRSF14, VPS52, VLDLR, WLS, SRPRB, IARS1, PPP2R5D, ORC4, VPS33B, WDR1, MMADHC, PPP2R3B, ARPC4, ABHD13, YME1L1, ABCA5, CLTC, CDR2, NUP93, VPS18, RNF114, BUB3, PIGT, PSMD8, NUDT4, TNC, TIGD1, PSMA2, CELSR1, APP, KAT6A, PARP4, MED14, FMN1, HUWE1, PRKDC, TAF1A, GGA2, ARFGEF1, SREBF1, SERBP1, PHLPP1, SUMO2, DNM2, NDUFA2, CBR4, XRCC6, TGFBRAP1, IDH3A, PDCD6IP, CAPNS1, SNX18, G3BP1, PLXNC1, HIBCH, NIBAN2, FANCC, RANBP2, MYO1C, TAX1BP3, NUMA1, RBM45, CPSF3, UNC45A, FASTKD5, TSEN34, COG5, MYCBP2, PFDN6, SSH2, EIF1, PSMB2, NSMCE2, PFKM, MTCL2, USP11, RTF1, MIMS2, KHDC4, SYTL2, ZNF280D, RBM23, PPP3R1, IFT27, MIMS1, GALM, HSPG2, SUPT7L, CCDC138, SLC75A1, TPGS1, RPS6KC1, CIBAR1, BABAM1, SLC25A11, SYF2, GPATCH8, ATOX1, RASSF2, ARPC5, ETV4, FOXO3, CLPB, RUBCN, PARVB, SLC25A44, IKBKE, HNRNPA1L2, NCOA4, FUBP3, TSR1, CLIP4, ADI1, PMEL, ACTR8, STAT5B, TANGO2, PDCD4, SNX13, VPS13D, ELP1, CAVIN3, SMIM30, USP47, CIB1, STAT6, ATXN2L, ZBTB24, UTP14A, THOC2, IER3IP1, AAK1, GNS, DNAJA3, GPAT3, GART, TADA2A, HDDC3, CRACD, NBEAL1, IRAK1, IPO8, RPS3, SRCAP, EIF5, HIBADH, YEATS2, ALB, MBP, GPX1, EDC4, NIT2, DNAH8, CLINT1, POLR3A, PSMC4, PPM1K, VCP, PHRF1, CYP27A1, MXI1, PRPF19, FAM120A, GANAB, AKAP13, AP1B1, ZNF746, PAK2, BTN2A2, ANXA1, EXD2, TOLLIP, POP7, SEM1, NUDCD2, BAG6, DDR2, CABIN1, TMEM41A, SUGP1, UBXN8, PHYH, UGDH, PPIL2, HSPA5, WDR48, TDRD3, ZNF777, TFE3, ZFYVE1, PHIP, RBBP7, COLGALT1, RTRAF, MRPS12, FXR1, MLPH, IGF2R, VPS37A, HSPBP1, SUPT6H, TFPT, RAD21, COQ4, PRPF8, SAMM50, TRIM11, TRPM2, RIOX1, XRCC1, RAD50, ITGA6, STMN1, MAST2, ZFAND5, CENPF, ARL5A, CAPN2, SRP54, KIF1B, STXBP3, PPM1D, UTRN, UBA1, SRP19, WDTC1, GADD45A, OGA, AKIP1, SCD, ANXA6, RBM28, RNF20, TREX1, ARL17A, ZNF638, TTF2, SACM1L, KRT8, G3BP2, ALDH1A3, ZNF687, SWAP70, COX7A2, CLIP1, CBX5, RPS19, SRPX, TPD52, SMARCA5, PRELID3B, PIK3R4, HK2, GRIK2, GSN, KIDINS220, ZNF697, AKAP9, INTS5, SCML4, ZC3H18, TIMCC, PWP1, LIX1L, CSDE1, ZNFX1, DGUOK, SC5D, HTR1B, POLK, ZNF552, BBX, GREB1, ATRX, RTF2, NFYC, DDX6, HNRNPH3, CEP78, CFAP298, TARS1, NFS1, FBXL5, DDX55, FAM174C, PPIP5K1, GNPNAT1, BZW1, HPS1, PCMT1, PLEC, TSPAN16, HNRNPH1, BACC1, GHITM, PRXL2A, CFAP74, HNRNPL, ENO1, BCL2L12, HNRNPDL, USH2A, MRPL41, AHCY, MSH3, EXOSC8, PAK4, HSPD1, MARS2, SNRPA, FZD1, PES1, NAV3, EEF2KMT, SHCBP1, ILF3, ASCC2, PJA2, GSS, CDK17, LPP, BORCS8, HDAC1, BAMBI, DMXL2, MCM3, NAGPA, CSTF2, TOPORS, SRRM2, STT3A, COPG2, PPP2CB, ZFX, INTS11, MRPS7, DENND4C, TRIO, UBXN4, POLR3G, DDX21, RPL4, YARS1, PUSL1, RNF145, MRPS9, SMC3, RAP2B, MAD2L1, MAGEC1, KHSRP, LGALS8, HTT, PLSCR3, RTKN, NT5DC3, CLUH, SF1, MKNK2, SSRP1, ERGIC2, IMPDH2, CAB39, COMMD3, TIMM50, NONO, OSER1, C20orf96, ALDOA, ACSL4, VPS33A, NUDC, ANO7, LMNA, SOS2, FUNDC1, MEN1, COMMD6, KDM1A, SCFD1, HSP90AA1, EXOC7, IMMT, VEPH1, DBI, LGALS3BP, HLTF, SORT1, PAIP1, PTP4A1, ADCK5, ALKBH2, KDM1B, SCARB1, NUP205, ACTR10, POLR1G, ADNP, ATP6V1H, AP5Z1, HLA-B, MAP9, CUL1, ANLN, PBX2, FPGS, SLC25A25, SERPINF1, PCGF6, PBRM1, FOXJ3, HIGD2A, RPP38, POLR1C, TYRP1, TPGS2, NMRAL1, RPL7, PARN, MIDN, CTNNA1, NDUFA3, SLFN5, MAGEA3, MYH11, NISCH, TRIM72, SNAP29, GSPT1, PHACTR4, RAB22A, SELENOT, EMC1, TADA1, SMARCAD1, MORF4L2, NUP214, POLRMT, ANKRD36C, PRKAR1A, PRR14L, CAT, CCNB1, CBX6, TRPM7, ENTPD6, TOP3B, IPO5, FAR2, ARID4B, WDR91, HNRNPLL, HNRNPD, MAP4, ADSL, POLDIP3, C5orf15, SLC25A29, TRIM2, AGPAT3, PER1, PHTF2, BPHL, USP36, ZNF503, APOO, NUP160, NUSAP1, PAPOLG, VDAC1, PRPF6, DYNC2H1, PC, TXN, SNAPC4, NDEL1, SRRD, TRAK2, HSF2, TMEM43, TRIM28, ANAPC1, FANCA, SLC25A1, MCFD2, MSMO1, PRDX4, RBM12, RPS7, MCOLN1, TOP2B, MAGEH1, ORC3, ANP32E, CHEK1, SYNRG, PSMB3, LDHA, EIF5B, MICAL1, RPL13, ARID1A, FAM32A, SCRN2, ADAM10, SF3B6, ARAP1, ORAI3, VPS35, PLK2, GATD1, PLIN2, USO1, CTSA, NAPB, PTGR3, PSMD4, PLEKHA5, SEPTIN5, MANF, SSX2IP, PLOD2, DPYSL4, SUN2, EIF4B, ZWINT, CEPT1, KLHDC2, HERC1, SP100, CNTNAP3B, EMC2, GCN1, MLF1, CFAP36, NCAPD2, REV3L, ECT2, PLK1, STAU1, APPBP2, EIF5AL1, RPN2, TPPP, C8orf33, HSPA8, INTS13, BTBD19, SON, RPL24, SOX13, MAGED2, PSIP1, POLD3, PTPN3, MAPDA, ZNF143, NOP2, ATP1A1, ELF1, EPG5, OXCT1, GARS1, DCAKD, ZSWIM8, NEK6, KMT2C, SEPTIN7, TPD52L2, TCTN3, VARS1, G2E3, PKNOX2, DCPH1, DDB1, ZIC1, PSMA7, SRPK2, SGSM3, UHMK1, ERBIN, CCDC137, NDUFA10, KIFAP3, DARS1, POLR3D, RRM2, PRMT1, SCP2, ACIN1, UBR4, GALNT2, MYO5A, SAFB2, SRRT, IFI16, NOMO2, MTMR3, AP2B1, PPP2R1A, TMEM126B, SNTB1, FCHO2, CDC6, PSMA5, CTNNAL1, TMTC1, FN1, ZBTB40, NQO1, PEDS1, MRFAP1, PTK2, PARVA, PUM1, COPA, DDRGK1, PKM, MRPL28, UBE2M, RTCB, LARS1, ATG4B, NOSIP, BIRC6, TFAP4, SQSTM1, RTTN, NRP2, LIMK2, CD109, EEF1A1, HIF1A, FAR1, MAGOHB, HDAC9, ZC3H11A, IK, PSMB4, HDAC10, BLTP2, INPP5F, ITGAV, YIPF5, CAPRIN1, PLEKHA7, RBM26, GEMIN5, ACP2, EP400, GTF2I, RPL36, SPECC1, POLR2C, ECHDC1, PCBP1, PRAME, MSC, GBF1, FOXK1, OCIAD1, UBL5, CLP1, MLX, SKIC2, TSLIG2, OGFOD3, PKP4, SEC16A, TAF1, FBXO42, ANAPC16, ITGB8, NDC80, EIF4A3, NF1, DCT, NOLC1, SSR2, NDUFA6, GALE, USP6NL, TRIM23, GAPDH, FERRY3, RPS19BP1, SEC11A, PSMA1, MTFP1, INTS1, RNGTT, DDX5, ILF2, COX4I1, GTF2E2, SVIL, SENP5, LCLAT1, OSTM1, CUL3, ASRGL1, VKORC1, CD81, ITGA4, SLX4, RPS11, MCM4, IGSF3, RBM3, ESRRA, RXRB, RCN3, AKIRIN1, PCM1, ZNHIT1, TIMM13, TCF20, TMEM209, NDUFC2, OS9, SMC4, TRAPPC4, PEPD, RAB7A, UFC1, HMG20B, NTMT1, ACTN4, FBXW11, HSPA4, STIM2, TBC1D22A, GPATCH2L, HMCES, SLC4A1AP, BPTF, ELK1, ALDH1B1, QPRT, TAF13, SMARCA2, SLC71A2, SCAND1, OTUD5, RAPH1, SLC7A8, MRPL44, SRP14, TMEM87B, ANKRD44, CREB1, EIF2AK1, SNX30, MAP4K4, CUL9, ANKRD17, PIK3C2A, ANXA5, CENPT, CDC42BPB, XRCC5, DHX15, MOB1A, NSMCE1, SCAF4, CHURC1, SLC19A2, TMEM131, ATG2B, EMG1, HIPK1, PFDN1, PET117, HGS, SUPT16H, FEN1, PRKAR2A, SMC1A, PNKD, CENPE, DNA2, SIN3A, EIF4ENIF1, TBC1D24, PYCR2, CNRIP1, PUS1, RBM39, DOCK1, HIGD1A, PINX1, KDSR, LDHD, KYAT3, NASP, GGCX, AGAP3, CHSY3, BTF3L4, FKBP15, ARPC2, SRRM1, NFKBIB, ITPR3, ELSPBP1, SEC24B, RPUSD1, SIGMAR1, IRF2BPL, RPL34, RBMX, ABR, PRKRA, RIPK4, STT3B, ANK2, DHCR24, MT-ND5, CCT4, CYFIP1, CLASP1, BCHE, TPX2, NAV2, USP7, ANAPC5, SASH1, COMT, SLC27A3, PPP2R1B, NQO2, BPIFB2, TOB1, GABARAPL2, TRA2A, VIM, FAM161A, ZFP64, LRRC61, NDUFB9, SRGAP2C, AIFM1, METTL4, SARS1, NEMF, ZNF106, EIF3F, KARS1, HEATR3, WDHD1, HNRNPA3, EPS8, ATAT1, TIMELESS, BCL9, SMARCA4, CHST14, ALKBH3, ORC1, MTREX, STXBP1, ST3GAL6, BCAP31, BCL2L13, EXOC4, S100B, RBL1, PLRG1, MLANA, ASPM, CELF1, IQGAP1, GSDMA, CTNNB1, YWHAQ, DAB2IP, CTSD, ATP5PB, LUC7L3, OAS1, EXTL2, RRM1, KIF6, KPNA2, UBTF, EIF3H, PRAMEF18, SLC10A6, XAB2, HNRNPR, TALDO1, FAT1, AMDHD2, INTS8, CABLES1, FDFT1, MCM5, CSE1L, NUS1, POLR3B, CARHSP1, STXBP2, MTIF2, TAOK2, EFHD2, DYNC1I1, ST13, SEC23B, COPB1, WARS2, SLC38A12, SUMO1, ZC3H7B, PARP14, MRPS34, CCDC141, GNAS, TIMM29, FNBP4, TRMT6, CHD1, UBA52, RHOT2, CAND1, TMEM141, PEX10, ZMYM4, CNOT2, CDC73, MPP1, RPL27, TUT4, RAP1B, CEP85, SLC25A35, HSF1, STAT1, HNRNPA0, UBQLN1, CCT6A, MYH7B, NAA50, MITD1, FAM222B, CHD6, PSAT1, TEX2, METTL14, BZW2, TRAPPC2L, TIMM23, CAPZB, TMEM214, HERPUD1, SRSF4, MAFK, TRIR, VDAC2, YWHAB, CNOT1, EFEMP2, TBX2, SPTBN1, OXER1, STARD5, SCAF11, XYLB, JUN, THRAP3, MED12, PCMTD1, SEC23A, SORCS2, DEK, STK31, NOP16, HSD17B4, RNF6, TMED3, MDH2, MARCHF7, FRMD5, COPS3, FLNB, EIF2B1, KLHL7, ARMC9, MCM8, DNAJC18, CLSPN, STEEP1, ITPK1, AK2, DHX38, RNMT, RER1, PCNA, ANKRD10, EIF4A2, KLHDC10, DCTN1, CHD4, TBCB, PRKAG1, LONP2, PI4KA, SMCHD1, BRD8, ABI1, ATP6V1E1, NMD3, ATRN, SND1, SOX10, YAF2, YTHDF2, SNPH, ARFGAP3, DCAF13, NIPAL3, PI4KB, TTLL4, RPS2, UBE2C, CYB561A3, EPS15, SLC7A10, CYTH3, ZNF114, AHNAK, BSG, SUGP2, DNPEP, NDUFA13, HPS3, WDR44, CPSF2, GOSR2, SLC25A38, SYMPK, NEK8, IGHMBP2, PSMD1, USP33, FOXRED2, PEAK1, SF3A1, MYC, AIFM2, SS18L1, ERF, SYT14, GDI2, LPGAT1, TRPC4AP, GPI, CPPED1, GTF2H2, AHCTF1, ATP6V0B, FBXO21, DDX1, PSMD14, VGLL4, XPO4, WDR7, TLE3, XPO1, MAP2K7, H2BC21, CAPG, FTO, NOP14, VWA5A, KLHL27, SHC1, MGST3, CHPF, MAD2L1BP, MED20, EFTUD2, SUZ12, SH2B3, RPS8, PSMD3, CCDC171, MDN1, TTC8, NDUFB3, UQCRQ, ATM, POLD1, SLC39A6, ZMYND8, CRYZ, DNAJC1, FASN, MTHFD1, WASHC4, AMD1, RBM19, FIGNL1, HLA-F, FBXO31, CMTR1, NDUFA11, RNASEH2A, COPS6, WDR3, CPNE8, LAMB2, WASHC5, TKT, HDAC4, DOK6, RNF5, PICALM, SOX5, SAV1, CRNKL1, SNAI2, RMDN1, TAF10, DNAJB12, TMEM9B, LRP6, PSMG1, OPTN, TECTA, MCC, DCTD, CCT7, PFN2, RANGAP1, OCA2, STARD7, DCTN5, RB1, PIR, MRPL18, YWHAZ, SNX1, LRRC41, RHOC, LIMA1, NAP1L1, ARID1B, PDE4DIP, SGK1, UQCC5, LACC1, CTNND1, OGFOD1, DDX17, CTBP1, ARFIP2, SUGT1, CALU, TLN1, FIG4, RASA3, ITCH, CAST, TMCO1, COX5B, PDS5A, SLC25A6, SSR4, RPA1, ATP9B, ARMC6, MYF6, TMED10, PPP6R3, YTHDF3, UBA6, PAICS, DSG2, HNRNPF, VMP1, APC, TCOF1, RANBP6, KICS2, CDIN1, FXYD5, CDK1, DTYMK, EHD2, CFAP20, CDC42, MUL1, MTOR, GMPS, CAP1, POLR2A, DNAJC15, SLC25A12, PARP1, ATP6V0D1, TMEM41B, P2RX7, MRPL17, NDUFS5, APOBEC3B, GATAD2A, DTWD2, CELSR2, CLPP, SYNE2, ATP6V0C, PPFIBP1, SERINC5, COQ10A, YPEL5, LDLR, FLYWCH1, HAUS7, HEBP1, SETD3, PPP4R3B, NUP62, CD63, CNDP2, PLS3, TNK1, HMGB1, NOL6, CTSZ, IPO9, CYC1, PPCDC, SHISA7, DSN1, IGBP1, NCDN, GTF3C1, GTF2B, PUF60, RDX, BRD4, REST, CHD8, REPIN1, SMU1, ZNF226, DDX56, LIMS1, TASOR2, PFDN5, PI15, SOCS5, AGPS, AKAP12, PAIP2, CLN3, ARID5B, SIN3B, CLTA, EIF3L, TNPO2, RBM10, IL16, SSB, RAI1, DDOST, ZNF670, TBL2, ZC3H11B, MORF4L1, OGT, TNN, MFN1, SCYL2, AKAP1, CIZ1, BAG2, SYNCRIP, TBC1D16, RPS14, KLF5, ZHX3, CHUK, PRRC2C, MED6, TRIM33, CIT, EXOC6, BMS1, SKIL, SETD7, RAB38, VMA12, CD44, RGS10, SLC5A10, KIF16B, DPH1, MYD88, PNKP, OPA1, HR, NCBP1, ACOX1, ATXN10, CKAP2L, ZNF627, FUBP1, NPEPPS, VPS53, PALM2AKAP2, CCT8, RIOK2, SLC35B3, DERPC, GFPT2, KMT2D, ODC1, CBLB, CLIC4, ASAP1, ARL6IP4, BICD1, PINK1, SNX8, MICU2, MT-CO1, MICAL3, HNRNPAB, ST3GAL5, CMC2, CNTNAP2, NOL10, CDK20, KDM5B, MAP3K7, ABCD3, NUP153, DZIP3, KPNA1, SLC25A26, NCAPG, TMPO, PTTG1, MATR3, ABCB8, TWF1, ATP8B2, PPP4R2, HK1, HSPH1, DOCK9, TRUB1, POLH, YIPF2, JAK1, IFT57, EXOSC4, ANKHD1, GNE, CHMP4A, GPNMB, EPRS1, RAC3, GPD2, SEC31A, S100A8, ZNF574, PLXNB1, RPN1, ZBTB7B, PCDHGB5, SOX4, ETF1, SPG11, COPS8, GBP3, SNRNP200, RAB21, PFKL, HLA-E, NUFIP2, ALDH1A1, PLEKHA4, CYP51A1, DNMBP, PARL, DIP2A, RRBP1, SMPD4, MBTPS2, DRC4, RRP8, MEA1, ABHD6, DNAJA1, PLEKHH1, KPNB1, ATP2A2, LSM3, UBE3C, HSPE1, SLC45A2, GSTA4, DYRK1A, RFC2, IARS2, AQR, PDIA4, MRPS24, CDH19, GPAA1, FEM1C, RCC1, MGAM, SF3A2, DNMT3A, ACAD9, MARF1, AP3M2, CDV3, TTK, PFDN4, CLPTM1, VMA22, ARF3, SYVN1, SPEN, PNPLA3, PELP1, SLC17A9, LSM14B, FARSA, TRIM75, EIF4G1, UGGT2, OXSR1, SLC20A1, TARBP1, CGGBP1, HNRNPC, MSH6, CEBPZOS, STAMBP, FANCI, RRAGA, FYCO1, SREBF2, GUSB, DDX3X, RAP2A, PRMT2IP, AP3M1, VTI1B, SIL1, CHAF1B, SARAF, YIF1A, IMP3, HDLBP, USP4, MYBBP1A, COPB2, TSR3, FANCL, ITPKA, FBXO32, NCAPD3, MYO1B, RPL18A, CD36, CRYBG3, HNRNPU, INTS3, URB1, BABAM2, MAP7D1, SUPT5H, RNF169, HNRNPK, RPLP2, KRT7, AAMP, TMF1, EPB41L3, MYO6, ZNF326, RBM4B, PLIN3, CYP7B1, RPS23, USP16, PRELID2, NARF, EIF3E, CEP350, TOP2A, STX18, MTHFD2, UTP20, PIGK, SIMC1, PFKFB3, FEZ2, EIF2S3, URM1, ENTPD4, CTSK, NUP155, FNDC3B, HDAC11, POLR2J, NFE2L2, GANC, FAM50A, NOL9, EIF2B5, PREPL, EID2, MED25, MMS22L, SEC61B, TRAPPC5, WRAP73, TFIP11, CUL7, SNX2, PSMA4, BAG3, ECE1, STIP1, TRAK1, API5, P3H4, CHL1, FASTKD4, RPL28, ZFR, KPNA6, CIRBP, PIH1D1, PON2, NOC3L, DNHD1, NAXE, NHEJ1, RPS10, EIF4A1, MICALL1, ASCC1, PCIF1, PGA4, NSD3, MRPL43, NLRC5, AMMECR1L, WDR46, EEF1D, TFRC, SOAT1, SDHB, CELA3B, MB21D2, UBE2J2, EHHADH, PIKFYVE, CSPG4, PHB1, DYNC2I2, ZFP36L1, H3-3A, KLC1, CNPY4, XPO6, TNPO1, BAZ2A, SERPINB6, ABLIM3, ITGB1, SLC25A32, NCOR2, MED24, PCGF1, TRPV2, PPA1, TYR, NDUFS7, ROCK2, TOE1, SCOC, SELENOH, HLA-C, ANKS1A, ADGRE2, TOB2, NDUFA1, EIF4E2, CEP170B, CDK11A, DDX24, ETAA1, CXXC5, ALKBH5, ZSWIM5, STK4, CDCA2, ZC3HAV1, RPS5, LRP8, PPFIA1, TIGD6, CHD3, IL17RA, USP32, MORC3, PCYT2, ARHGEF18, WDR74, BUD23, RSU1, PDXDC1, SLC25A16, TNKS2, OR2G6, SNX11, PTK7, TRIP12, ATP6V1C1, DNTTIP2, NUP98, PTPN13, GNB4, VPS39, NDE1, SELENON, NOC2L, TNKS, OAS3, RASSF8, HSD17B11, BLZF1, PIK3CB, RPRD2, UBR5, GUF1, RPL3, BMI1, RORB, TSC22D1, ATG3, HIP1R, ZBTB33, HAT1, ZFYVE16, CCDC127, HADHA, TPP1, EPAS1, NADK2, ARFGEF2, UBXN11, ARID4A, NAP1L4, SHKBP1, SUCO, TK1, DIP2B, SEMA3C, MEGF10, UBE2F, CMTM4, MCM6, ARHGEF40, MTCH2, EIF4H, RO60, HRNR, IGF2BP2, SACK1D, HNRNPA2B1, ZKSCAN2, TULP4, DDX39B, ECD, FGFR4, MT-CO2, TMED7, ZNF322, DAAM2, CDKN2B, SLC25A13, NHSL1, NOP9, RPL18, GPR143, FLNA, PLK4, H2BC18, PRDX1, ACTL6A, ACTR2, RABAC1, MEAF6, PLEKHG4, CEP15, AKAP11, FRYL, SEC61A1, NIN, SHMT2, RAB8A, TSLIG3A, ZEB2, RHOBTB3, MPRIP, ERGIC3, MT-CYB, DPAGT1, DOCK10, UQCR10, ZSWIM7, SCAF8, SLC35A3, KIAA1671, RSRC1, METTL2B, TRIM56, RMC1, BLOC1S1, NDN, MYL6, PRELID1, PSME1, LZTS1, SPHK2, EIF4G3, HEATR5A, ATP6AP2, CLK1, NDST1, PPIA, LRBA, COA3, ZMPSTE24, HEXA, ERI1, COL18A1, NBN, TTI1, RABGGTB, ORC5, CLCN7, PARP3, CEP131, WASL, POLR1B, RPS6KA3, PMM1, PSMC2, CSTF2T, IFI6, ABCC4, GCC1, SELENOF, UPF1, PABPC1, MRPS10, MAP2K3, ANXA7, SMARCAL1, PRUNE2, RNF213, EFCAB7, AARS1, DUSP16, RPL15, FANCD2, TOM1L1, VCPIP1, PLPP4, WDR26, EDEM1, WASHC1, BAIAP2L1, HECTD3, QDPR, RBM6, UGCG, GID4, JAK2, SBNO1, PLBD2, CCT2, ADGRG2, INO80C, CFAP97, PGK2, CTPS1, THOC5, TSG101, MLEC, LPIN1, PCBP2, MOXD1, TBL1XR1, PYGL, PFKP, CAD, BRD2, ACTB, STRN, ACSL3, COPG1, GTF3C2, ALYREF, EMP1, ESYT2, QARS1, PDCL, SCIN, PYGB, HES1, TMEM147, GRB2, SEPTIN2, CDKN1B, CDC20, RAPGEF1, SRP68, MAGED1, CEP170, ACLY, FOXO1, KLHL24, ATP6V0A1, MAGEA12, IPO13, ITPRIP, EEF2, PIGQ, MYOF, TGOLN2, FLOT1, SYNE1, MED19, MKI67, ADH5, ARPC5L, RINT1, MALRD1, FAM120C, ASTN2, RNF10, FBXO11, SPC25, CD99L2, RPUSD3, CYB5D2, GMCL1, PYCR1, C11orf98, TBC1D9B, ST3GAL4, NCOA7, SLC24A5, NCLN, MPV17, DKC1, CA8, ITPKB, ANKFY1, CKAP2, KIF22, ATP6V1A, FAM110A, ALAS1, DYNLL1, DDX52, USF1, MED16, UBE2T, HAP1, DMAC2, MRRF, TUBB, EXT2, AAAS, RPS17, FAM3C, NCSTN, CCT3, DAP3, DROSHA, ILKAP, PAPSS1, BUB1B, TRAPPC9, ELP6, RPL7A, TCAF1, DPP8, PHGDH, ACTG1, TRRAP, STAM, DCAF10, RAB5IF, USP5, WWTR1, DCXR, SLC7A5, SLC46A1, HINT3, ATAD2, RFC3
